Paper: PMC7846109
Source: Rummagene, which extracts columns of genes from supplementary tables. Genes are given as human symbols even where the study used another organism, and not in the table's order.

Column: pgen.1009296.s005.xlsx-mRNA_primers-Gene
Caption: as described in [50] (S3 and S4 Tables). The 3CqPCR primers are described in **S5 Table**  Nucleotide sequences for oligonucleotides or primers used.(XLSX)  Click here for additional data file
Genes (5): CSRNP1, HPRT1, SALL4, SP5, ZIC3
